Paper: PMC4951346
Gene lists read by software from the paper's tables and supplementary files (Rummagene). Names were converted to human gene symbols, whatever the organism studied; row order is not kept.

Column: oncotarget-07-18984.nxml--Gene
Caption: 48 relapsed cases. Three SNPs were significantly associated with TNBC recurrence (P<0.05), including FABP4 rs10541**3**  Association of SNPs rs1054135, rs712, rs7816, rs12050562, rs3748960, rs3654, rs11819488, rs10780691, rs7213430, rs3771286, rs4977544, rs7896, rs7854673, rs3780634, and the risk of disease progressionDisease-freeFABP4KRASNTRK2FBN1ERBB4ZNF365BRIP1PID1SLC24A2TAB2
Genes (10): BRIP1 ERBB4 FBN1 KRAS SLC24A2 FABP4 TAB2 NTRK2 ZNF365 PID1
